Paper: PMC4905575
Gene lists read by software from the paper's tables and supplementary files (Rummagene). Names were converted to human gene symbols, whatever the organism studied; row order is not kept.

Column: v1.xml-Table_2-Interacting_proteins
Genes (157): IER3, UBD, AP1M1, CNTN2, ATR, HDAC4, CPD, CCNG1, RHEB, EGFR, BEST1, EIF4EBP1, UPF1, BLNK, FMR1, ETF1, TOMM22, CSNK1E, CDK9, MAP2K3, OCLN, MID1, SMAD3, LNX1, JAK2, TOP1, CAMK4, ERAL1, CAMK2B, CACNA1C, TH, REV1, H2AX, GRK5, BRCA1, ARL2, IRAK1, IL6ST, SUMO1, CIP2A, LATS2, CUL3, CDC6, CXCR2, APP, DLG4, SET, KSR1, CASP3, ADCY8, KMT2A, PRKAR1A, GSK3B, MAP2K4, RPS6KB1, AXIN1, PAK1, SOX2, HAND1, STK24, AKAP9, CDK16, SHC1, UBR5, VIM, NDRG1, SMURF1, SLC12A2, CTLA4, SPHK1, TRAF2, HAND2, APC, NOD2, AURKA, TSC2, GRIN3A, AR, KRT8, ZRANB1, HTR1A, MTOR, SLC6A2, GJA1, ATXN7L2, AKT1, ELAVL1, PIM1, MET, GRB2, GRIA1, BUB1B, GRIN2A, FAM107A, EIF2AK2, IQGAP1, CCT2, CACNA1S, CHEK1, MAP3K3, CCNG2, FBXO43, MDM2, RACK1, PTPN14, ADRA1A, CFL1, PPFIA1, BCL2, CBX1, PPP1R1B, RELA, PER3, SRC, SP1, CFTR, KCNQ2, PIN1, SMAD9, RALA, SLC9A3, RRN3, GNA12, PACS1, MLH1, NTRK1, MAPK14, MAPT, NOTCH1, MAPK8, RAF1, BAX, KRT18, TGFBR1, HSF2, TLX1, RB1, NKD1, ATM, SPRY1, POLA2, TBC1D3, REC8, IKBKB, OSBP, CDK5R1, ARRB2, RUNX2, NRF1, TCEAL1, RHOB, HDAC5, PAK3, CAPN1, RRAS, IKBKG, NEK1
